Paper: PMC6814738
Source: Rummagene, which extracts columns of genes from supplementary tables. Genes are given as human symbols even where the study used another organism, and not in the table's order.

Column: 41467_2019_12842_MOESM7_ESM.xlsx-Fig_8g_h-Unnamed_1
Caption: Source Data
Genes (12): ATP5PF, CD1A, CD2, CD4, CD6, F2, F3, F5, F7, F8, F9, SLC25A5
